Paper: PMC9936314 (part 1 of 7)
Gene lists read by software from the paper's tables and supplementary files (Rummagene). Names were converted to human gene symbols, whatever the organism studied; row order is not kept.

Column: Table_4.xlsx-cluster1-gene_id
Caption: patients ( Figure 3B ). Detail mutation frequency of each gene was provided in **Table S4**  Click here for additional data file
Genes (2192): BRAF, LRRK2, IPMK, NTRK2, OTUB1, PSAT1, NR4A2, SYMPK, ITPRIP, PFKP, ANO6, PDIA4, SIGLEC9, GYPB, TNF, OXSR1, CHL1, TMC6, DEPTOR, WNT7A, BARHL1, SPRY2, DYRK2, PAK4, AVPR1A, CDH2, POLB, IL7, EIF5A, ALDH1A3, RPS3A, PIH1D1, CLEC10A, BEX2, SLC1A3, SCIN, GSDMB, AMFR, TNRC6B, MCF2, CELF2, KCND3, SLC7A11, DRAXIN, VWCE, TRIM24, PTEN, LDHC, LRRFIP2, LACC1, KIF20B, PARP14, TGFBI, AMBRA1, NCK2, CEACAM5, ZNF507, RACK1, POLR2J, CXorf38, ASAH2, PSG1, CA4, KLHL24, RIGI, IL12B, SIX3, CORO1A, SORT1, UBXN1, INHBB, GNGT1, GZMH, PPM1K, AURKB, PDAP1, GPRASP3, IL17A, SYTL2, OGT, SETX, THSD7A, TEX11, HSP90AA1, CHIT1, ZNF304, ZBTB4, ADGRE5, SERPINB9, PSMG2, BAP1, NFATC1, EVI2B, TRIM69, WNT11, ACTN1, MAP2K6, KEAP1, AMIGO2, TFAP2B, MTCL1, MOAP1, PRKCH, APBA3, MAPK8, CASP10, ARHGAP1, RAPGEF2, ZNF16, BCL2L10, SMARCB1, RBM5, CDKN2D, SRSF1, SULF1, ALDH1A2, ATG4C, CAST, BRMS1, STRADB, TAPBP, CYP1A1, PRB1, SMARCA1, EMC2, SLC3A2, PNMA3, ADGRF5, HPGD, GATA3, COL15A1, IL10RB, ARHGAP18, GFRAL, NKX3-1, TP53BP2, RNF144B, TFPI, TIE1, FNIP1, ADCYAP1, FAM3B, CUL2, EFEMP1, PTGS1, MAPK8IP2, ZSWIM2, DIDO1, TGFBR1, AAMP, BCL10, CASP14, STK17A, HS1BP3, TSC1, STK10, ADAR, KCNMA1, ANKLE2, PRAMEF12, NOTCH1, GIMAP8, CLPTM1L, ERCC3, NRCAM, BMP2, HADHB, SAP30BP, NFYB, SIRT3, GBP2, TFPT, RIN2, PCBP2, ATP2A1, RASSF6, PPOX, MAGEA3, NOTCH2, GRB2, CCR2, FOXP1, PRMT2, BCL2L13, ATG16L1, NONO, CD248, IL15, GSTA2, TIAM1, GRM4, F2R, ANXA3, PRKCD, PEBP1, CCL3, VCP, TRPM7, ZNF622, PPP2R1B, PTGFRN, ADAM17, DHTKD1, SP1, ZKSCAN3, PTPRH, MAZ, ADAMTSL4, ULK1, ITGA3, ARHGAP5, EIF2AK4, ZYX, PCSK6, RAF1, APPBP2, CALU, ALDH6A1, COL6A3, GPR65, CDK4, DHX9, TMPRSS4, TBC1D9, DRD4, GABRE, PNPT1, PGM2L1, DRD5, SPON1, GATA4, GPNMB, ARHGEF26, FAM120A, SIN3A, PTPRN2, BRCA1, TCP1, APBB1IP, LIG3, UCP3, GRIK5, PRAMEF2, GABRA5, ARHGEF5, DLL1, CIRSR, ZNF420, IL2RB, RB1, RPL8, IKZF1, CDK10, ZDHHC16, POU4F2, PIK3CB, CCL19, TEK, HYAL2, RTN4, CXCR4, HSPB8, TMTC4, GBP1, SLC18A2, TWF1, CMTR1, NFKBIZ, ARF1, SH3KBP1, RABGGTB, SLFN5, NR2E1, TOX3, FHL1, KPNB1, SLC6A6, CDK6, PRDX4, MYH9, DCT, IFI6, LRP6, KLF9, COL4A3, GAK, HEY2, KIFC1, IL33, TRAF6, KCNK1, DAP3, RGL2, CTLA4, PLD6, EVI2A, CCNT1, ACE, ZNF268, RAB33A, STAT6, PPP1R14A, LYSMD2, ASS1, SOS1, CXCR3, TBC1D24, AR, BCL7B, COL14A1, MELK, ALDH8A1, PNMA2, CSNK2A1, PIP5KL1, CD274, PLEKHO2, CTTNBP2NL, NLRP9, UBE2O, GBA1, EGLN3, PDK4, SPARCL1, CDH3, ALOX12B, ITGB2, SEMA7A, TGFBR2, CAMK1D, PLK1, THBS1, CSNK1G2, NGB, WT1, TXNRD1, BLK, FZR1, SIAH2, TIMM50, DNASE1L3, CIT, ATP8B2, KIF14, GSDMC, ZNF419, LCP2, POLD1, EDAR, RNF168, PDE6G, PSMD11, TAF1C, TRDN, TNFSF9, APC, ENTPD4, JAG2, PTGFR, WDR45, SMAD4, HSD17B11, CDC27, SIRAL2, TFAP2D, MBTPS2, ARL4C, FGD4, SESN2, DIRAS3, NOD1, CACNB2, TNFRSF21, APOH, AKR1C3, CENPF, CLASP2, ALDH3B2, TBX3, CTNND1, APRT, ZFP36L2, TP63, VSNL1, CCDC88A, STK24, SIX4, B3GAT3, FOXG1, SLC25A36, THRA, IL6ST, AIPL1, ZBTB43, NOC2L, ETS2, TGFB2, TCEA2, SUOX, SENP1, DYNAP, GJA1, MYBL2, GPX4, MMP12, UBR2, IL10RA, BMP7, PIK3CD, BMAL2, DPP8, CEP15, PTGER4, PTPRK, DRAM1, TFRC, HADH, DDX42, DYRK4, PLIN2, AATF, SLIT3, SERINC3, SOHLH2, LONP1, LRRC2, MAP2K5, PRAME, FCER1G, ACTN2, MYO1F, ADCY10, ZNF354A, EIF4A1, NUDT1, RHOT2, IKZF3, URI1, DNAJB9, HOXA5, ITGAL, ZSCAN9, ATN1, SEL1L3, PROM2, NLRP3, NISCH, PCSK5, SLC11A2, SNAI1, FGFR3, SP2, MYOF, KNG1, SFRP1, PSMC6, ACVR1B, CD53, CXCL2, PIK3R3, ITGB1, MSR1, NRP2, TUBA1B, PLA2G3, CTH, FOXQ1, FBN1, MIA3, RGS10, GNAS, TYROBP, INPP1, XKR7, ACSL1, SRC, GZMK, PRKCB, VEGFA, HSPA8, KRTAP4-5, RPL28, PSMC2, RPN1, PHLDA3, STX5, CDH11, DNAJC3, CCNF, BRSK2, TF, PICALM, ANGPT4, CSDE1, EEF2, SEMA3A, NAIP, DAPK3, COG6, PIK3R2, TRIM2, NLRP7, ACVR1, ZMYND11, HOXA13, ADCY1, PSG2, COL1A2, NR3C1, GREM1, FMOD, TCIRG1, TGM2, ATG9B, DRAM2, MLH1, IGFBP1, EEF2K, FGFR1, SAP18, RPN2, KYNU, CTSG, RAD54B, CHIA, VPS35, GRAMD4, NAT8, SYP, ZNF449, NOX3, GSK3A, AP3B2, SAMD9, ARAF, EGLN2, DOK1, ZBTB7A, SAV1, IL16, IKBKE, GRID2, XKR6, SMO, SIRT5, VWF, ALDOA, PVALB, SCRIB, SP100, SIRT4, LPCAT1, UBE2V2, ZFYVE1, PDCD1, SLC9A1, CCNB1, PALD1, NGF, SCAP, FCGR2A, TFDP1, FIGNL1, CFTR, GABRA2, DAD1, CCDC93, HSF2, ASAP1, ARHGEF2, TRAF2, ARSA, IL4I1, RAG1, CDKN2A, AIFM1, TRIB3, STYXL1, ITPR3, CYP1B1, ATG9A, BIRC6, CNN1, RPS6KB1, GNAL, HK2, CYP19A1, FADS2, TICAM1, DDC, IL17RA, TSPAN18, PAX3, CD14, HTT, RRP8, LHX3, TRIM39, IFI16, SLC2A14, NR1H4, CAMK2A, ZNF440, BMX, TAX1BP1, SCG2, JAK2, RNH1, NRG1, CXCL16, SLTM, PLSCR1, RNF152, MDM4, CAMK2D, ABCC3, APP, TMEM102, PIGR, ATG16L2, POU4F3, PALB2, PLK3, VHL, GLI3, S100A6, NAIF1, AASS, C1R, ATG4A, CCND2, PDE1A, TAP1, USP6NL, GHRHR, SCAF11, NCF2, FGD1, CKAP5, KITLG, CSF3R, BMP1, LIG4, SYK, ABCC1, IRF7, SPI1, HCLS1, SLC2A8, IGF2R, ZBP1, SLC6A3, RB1CC1, EPB41L3, GABRP, ANGPT1, HMGB1, FH, AKAP13, CARD8, FHOD1, HGS, CCNE1, NEURL1, DPF2, NEDD4, PTGER3, RNF183, LATS2, ALAS2, MAP3K12, ATP6V0A1, PLEKHN1, NGFR, CIB2, FGFR2, ITGA4, CHMP6, BAX, ATIC, EGR3, PDGFC, ELMO1, NNT, ATG3, HSD17B10, EDA2R, SPNS1, FTMT, HIPK3, PLCG1, CA9, PENK, TANK, BNIP1, DNAJA1, DDIT4, MBD1, TNFRSF8, TBXAS1, UQCRFS1, KIR2DL4, ATG2B, COL17A1, FAIM2, EMP3, C1QA, TAOK1, FLT4, ARHGAP25, PRKAA1, RAB6A, GPAM, SLC7A5, DKK1, HCK, ADM, RGS4, HTRA1, SQSTM1, CHUK, SLC12A2, PPP3CA, GRIK2, PRKACB, PRUNE2, FBXO10, SLC46A3, LRRC17, MAGI3, UBE2A, HGFAC, RMDN3, FGD3, PPP2R1A, DUSP5, G3BP1, NF2, ADCY7, HSP90B1, NAPEPLD, KANK1, CAT, UBQLN1, PKN1, MPO, HAND2, CREBBP, HAX1, ARHGAP30, N4BP1, NTSR1, CAPN3, PDCL3, IFI27, DKKL1, ZNF711, GRID1, MS4A7, PTGS2, XBP1, ERN2, HNRNPF, RASA3, DERL1, IFNAR1, PCYT2, CCM2, OSMR, CDCA7, GBE1, BCLAF1, ATP5MC3, POLG, ATP2A3, RASSF7, GLS2, RIT1, PRKX, SST, TP53INP1, PRKAR1A, CTTN, LPAR1, FYN, HELZ, SNCB, TWIST1, APIP, YBX3, ZFP36L1, PRICKLE1, COL5A1, GGA3, TRAF3, STAM, ATF2, AKR1B1, JUND, TNFSF15, ERO1A, USP9X, MCAM, ARVCF, RUNX2, AGT, CP, GOLGA4, ZC3H8, ULK2, BMP5, GAS6, ESPL1, PIK3CA, CD8A, MAPK14, DUOX1, PRLR, BTBD1, TXNDC12, MAP3K14, PRAMEF6, CYFIP2, DAPK2, FBLN2, PDHA1, SLC32A1, MAPK8IP1, MVP, TSC2, BCL2L11, SLAMF8, PKHD1, MTA1, NGEF, IL18R1, ADAM10, KANK2, GALNT2, CHRNA3, YWHAG, ITGB4, PTN, PRKACA, POLR2A, OBSCN, PTPN22, FDFT1, USP4, TRAF7, APPL1, CEACAM6, HMGA2, ST8SIA4, RTKN2, FA2H, TAOK2, COL3A1, PCK1, MNDA, INPPL1, FGF10, PRAMEF17, MMP9, EPHA2, EYA3, CXCL14, HSD17B4, KALRN, TMEM43, NNMT, CNKSR1, DIS3, PHLDA1, FBXO5, BMPR1B, WNT10B, CLK2, DSTYK, ATL3, ITGA5, MYOCD, MAP3K11, FIBIN, GGT5, GBP5, TNFAIP3, BIRC7, CARD16, FZD5, CDC25C, ARHGEF12, MDM2, PRDM11, GNB4, TMEM74, IRF9, ITGA1, MYC, KL, ELL3, IFNA2, VAV1, PRKCZ, ISCA1, RPS6KA1, SGMS1, NSMAF, CORO1C, PIK3CG, AVEN, CPE, MTR, TRIM22, PNMA5, MAGEH1, YWHAZ, PRKAA2, DUSP6, DAPL1, ARHGEF11, NPC2, SLC4A1, PCDH1, VAV2, LRRIQ3, NR5A1, PRF1, CALCOCO2, TSG101, ANXA5, AHI1, NLRC4, SPTLC3, CHRNE, CACNA1I, STOML1, KTN1, CSRNP2, LARP4, CSF2RB, MTDH, LRPPRC, HAS2, SMAD3, TP53I11, PIM2, ID2, PLEKHO1, TOPORS, TLR3, SCN5A, SGPP1, BTK, SLC2A12, ARHGEF7, ITGB6, CX3CR1, ING3, ZMIZ1, ATR, PRDX2, IMPACT, BTG1, ARRDC3, KRT16, PKN2, GPR61, RFPL1, CASP9, COQ7, GPRASP1, FAM171A1, CCNA1, SPIN2B, UCHL5, ALB, MAG, NEBL, ATG10, PIK3R4, SOS2, THEMIS2, SREBF1, MTOR, MPPED2, CARD11, KIF2C, EHBP1L1, AMBP, DYNLL1, ABTB2, DPP4, IL11RA, MMP11, DNASE2B, RASA1, SKAP1, AGO4, DDIT3, FMO1, ACVR1C, IL1B, HSPB1, ADORA1, NOX5, ITGA2, API5, NAF1, SERPINB2, PDE1B, EFNA1, PDE4DIP, CRLF1, RNF213, ZC3HAV1L, PDXDC1, TBX2, PSENEN, JUN, FIS1, MAP2K7, PHLPP1, CUL1, MYCN, NUDT7, B2M, NPY5R, UNC13B, CBX4, NAA16, ALDOC, USP47, ITGA7, HLA-DRA, AP1G1, COPS4, PTK2B, C7, MSN, RIT2, EDN1, IFNGR2, ACTN4, DBT, SNX4, GAS2, CUL5, CALB1, CTNNA1, KPNA1, KRAS, GINS3, CDC34, CAV1, IRF5, AKNA, FBXO4, EGFR, MMP10, GPX1, CASP1, EDEM1, STS, ALOXE3, REST, PRAMEF11, BCL2L12, NOX1, PBX1, DCLK1, NCKAP1L, MLST8, CDC25A, PIK3R5, ALDH3A1, OPA1, REL, RTCB, DNAJB1, TAF9B, KRT13, FOXM1, FMN2, DBH, HIPK2, JAK3, CARS1, ASNS, ITGAV, ALPK2, FKBP8, CHD8, IFI27L1, MYLK, DPP3, GAD1, DPEP1, GHR, PRKCA, RBBP6, PRELP, YWHAQ, ADH6, SHANK2, GOPC, KIFAP3, HMGCR, PPP1CA, CLEC7A, SKIL, CASP8, ZEB1, SLCO2A1, FGFR4, ACSL4, NT5E, WNK3, TPP1, COL4A2, MAPK9, POU4F1, JADE1, TLR2, MCM4, IREB2, UAP1, UMOD, AXL, VCAN, CD40LG, MLKL, NQO2, CKAP4, ARHGEF18, SOX7, DNASE2, RAD21, BRAT1, CHEK1, PSEN1, PCDHA9, GSTA1, CD28, DAB2IP, SCML1, FBXO11, LATS1, DUSP9, MAP3K9, NUPR1, ADORA2A, GOLPH3, PPARGC1A, IFNGR1, ADD1, QTMAN, PPP1R10, CD44, SRPK2, SERPINE2, LTK, PPP1CC, TFAP4, ST13, COPS5, YME1L1, PTK2, ABR, EPAS1, TH, NPEPPS, ACER2, NCSTN, PLIN4, BHLHE41, CHI3L1, IDO1, PPFIA1, NEFL, HCCS, GATA1, LEF1, AGTR2, TNFRSF19, FN1, BAG3, STIL, NOS2, EZR, RYR2, COG2, SEMA6A, TLR4, DDX3X, ADAMTS1, CCNC, PRAMEF15, SLK, TARDBP, HDAC4, SELPLG, CTC1, STAT5B, FGR, DDIAS, EIF3L, KMT2A, TACR3, DDX41, SLC35F6, DNAJA3, CECR2, XKR9, HIF3A, ACACA, RBM17, PTH1R, TIPE3, BIRC2, MUL1, SLC9A6, SF1, RIPK2, ZEB2, FLOT1, ITPKB, MRAS, P2RY1, VASH2, ZNF783, SEC63, ANP32A, DCUN1D3, COL2A1, CAPN10, OLFM1, ABCA5, IGF1, CCT2, GCLC, MED22, ALOX15, NDUFS1, ALOX15B, KRT33B, KLF11, TP53I3, CBX3, CDKN1A, MAP3K7, HLA-C, DSG2, ATG5, DSCAM, NLGN4X, PDPK1, NDNF, FLCN, FLT3LG, FAXDC2, C19orf12, NRXN3, NDUFB6, CREB1, FOXO4, KIF23, ENO1, TMEM38B, SAT1, LEPROT, FDXR, C4A, NAA15, RASGRF2, FSTL1, PITX3, ECE1, MEGF10, POSTN, GZMA, FABP3, ARHGDIB, IL12A, MSH6, EPHA1, TPX2, PAX8, KLHL20, NDRG1, SQLE, SRPX, CUX1, CPB2, BCAN, BRCA2, C3, FAF1, FGB, ARHGEF9, SH3RF1, APAF1, BTRC, SERBP1, CISD1, DOCK11, FKBP15, YWHAH, RPLP2, LY6E, C1orf216, APLP2, ACSL3, CSRNP3, EPB42, LILRB1, SCRT2, NET1, CHEK2, CNR1, SACK1F, IFNAR2, SLC5A8, VAV3, TRIM47, MED1, MAP3K10, NLRP1, ACO1, CHRNA7, EYA2, THRB, CYBRD1, NLRP2, AMMECR1, PPP2R2B, POU3F4, TCL1A, DAB2, MAP1LC3C, FCGR2B, ESRRG, SOAT1, TPD52, FBXO21, MORC3, NF1, IRF8, ATP8A2, CDK5R1, MCFD2, PTPRC, SERPINB6, PSME2, NR2F1, ERC1, PRDM9, RAB34, C5AR1, STAMBP, GFAP, FXYD5, CASP5, GRIN2A, ITGB8, MERTK, VIL1, PIDD1, PLAG1, KLF8, DHODH, MAEL, NR2F6, IRF2, CYBB, PAX2, SON, NCOA1, DAPK1, MTNR1B, CDC42, HELLS, SPHK2, A2M, CARD6, SLC2A2, PLCL1, DNAJC10, HSPA13, TRIL, DDX17, PRDX1, LCN2, MAGED1, IVNS1ABP, UXT, INPP5D, PLAGL2, UBD, SARM1, DDX20, MARK3, MTO1, ANKRD11, LDHD, RANBP1, CRHBP, ATF4, SOD2, FAU, STAB1, SLC30A10, QSOX1, PRKN, FNBP1, CACNA1D, OSGIN1, TMEM200A, MSX1, ATP6V0B, CDC73, ABTB3, FOLH1, CALCA, USP28, BIRC3, LEP, DLC1, SEMA5A, IL3, FZD9, IFNG, UVRAG, SIGLEC5, F3, VCAM1, CCL11, KMO, MAPK7, CYLD, UBE2B, NLK, ACTN3, RPS6KA2, WDFY3, RGN, RBP1, STK11, THOC6, BAZ2A, ADAM12, PRAMEF14, TMEM117, CASP8AP2, DRD3, CRIPTO, LGMN, ULK3, NLRC5, CRYBB2, GRK5, CLN3, ERCC6, KLHL3, NTF4, CARD9, CACNA2D3, TMBIM6, ARSB, UNC5D, ROPN1L, GNAI3, DLAT, MPP3, THOC1, SERPING1, PEG3, PRKCE, MIOX, KIF1B, BTG2, TPR, DCC, SPP1, MAX, FAM32A, DLG5, PLOD3, DNMBP, CLU, FLNA, UBE2Z, TFAP2A, PDCD2, NLRP6, NOS3, CYFIP1, PRAMEF10, DLX4, ATP7A, GRN, REEP4, ZNF260, SFPQ, PLEKHG2, ACSL5, AUTS2, PPARA, E2F1, SSR4, DDX18, RRP12, PTPRCAP, RAB4B, COL27A1, RBL1, CASK, CYP3A7, TCEA1, CAPN2, MT1H, CHMP5, BCL2, NFE2L2, RRM2, SMPD2, SOD1, AMPH, ATM, WWC1, B4GALNT3, RHOT1, MICALL2, CARD14, GLI2, ATF6, VASH1, GOT2, RUBCN, DEDD2, HNRNPD, CHPF2, TBX1, FFAR4, HYOU1, RXRB, PSMB10, EPHA7, P2RX7, AIDA, DLX1, BMPR2, ATRX, MEF2C, FNIP2, AHR, STK26, STXBP1, PIP, HSPA2, PLEKHG5, SLFN11, CDC20, GLIPR2, OXR1, SAMHD1, POU3F3, PARP2, ATF5, BLOC1S4, DOCK8, FBXW7, RNF216, GABBR1, ADAM11, CLDN10, PMEPA1, SLC15A3, USP31, TFR2, DGKA, TM2D1, PRDM2, RAD54L, SHC3, LRP2, GAA, SLC35A1, SCP2, ESR1, GFRA1, ACSL6, FOXO3, HTR7, MET, RPS6KA3, CASP2, INHBA, ARPC1B, EEF1A2, USP53, ADRA1A, PROC, PPP1R12C, MAFG, ARL6IP1, MADD, PTCRA, CTNNB1, RGS1, ZNF443, CPEB4, LY75, RET, PHKB, TCF3, ENPP2, INPP5E, SLC39A10, PAK3, CTSH, PRKD1, TAF9, NUB1, SOX10, SMNDC1, PDCD10, NPM1, ENDOD1, RNF34, ITGA6, CDK5, CD5L, GJB2, SAMD9L, ALOX12, PRKCQ, RBM10, PARVG, PRKCI, CDC123, MINK1, PPP1R13B, NES, MAPK3, SEC23A, ISLR, PAK1, MCF2L, ERCC2, HGF, STK4, YY1AP1, ROBO2, AGAP2, HTR2A, NPY2R, HSPA5, ARNT, MS4A6A, HPCA, RTN1, SGPL1, ARG1, PTTG1IP, PRDX5, AKT3, IGF2, NUGGC, OMA1, RFFL, ZNF253, FANCD2, KAT6A, CLIP3, EGF, MAP3K5, PHF3, RIN3, GSTM4, MOXD1, CORO7, ARHGAP10, EYA1, CHMP2B, GSN, ANXA6, PPM1F, USP1, MAP4K4, ING4, IGFBP3, PTK6, FBLN1, SUMO1, QPCT, SEC22A, PPP3CB, LRP8, CANX, VEGFC, SDC4, AKR1C1, POLRMT, LPL, BCL11B, GJB6, CDH5, ERCC5, MOK, MAP2K1, GPLD1, UNC5C, TSLP, BDH2, KRT14, NEK4, FOXA1, ARHGEF3, IFT57, ZCCHC24, RYBP, MYO18A, E2F2, NEUROD1, NUP88, ALOX5, PDCD7, FASTKD2, PCLO, ETV6, RGPD4, SEMA4D, RBMS3, PTCH1, DUOX2, UBAP2, BACH1, SOX8, C6orf120, TRAF3IP2, DNMT3A, ROCK1, C1QB, PPARG, WNK1, TNFRSF11B, SLC38A1, ENO2, DCN, PLA2R1, LOX, CRABP2, KIAA0930, SPTLC1, MYRF, DHRS2, NTF3, SP140, PELI1, TOPBP1, AQP1, CD40, NRK, ATG13, TSPAN31, GDNF, XRCC2, ITIH2, PRAMEF8, GSTA4, IL2, ZBTB16, RRAGC, SERPINB13, MYB, CUL4A, SCN2A, COPS7A, IRAK2, NRG3, MGMT, ITSN1, ADAMTS20, IL20RA, TIAM2, MTMR14, HNRNPK, AEBP1, RBM14, ATP2B1, CHM, PPP1R9B, GPT2, NCOA4, EDNRB, ISL1, ASIC2, GDF5, HLA-DQB1, FASLG, ARHGEF17, CDK11B, TMEM187, DDR2, TESC, HIP1, FAN1, TYRO3, PHKG2, APOB, LAMP1, TJP1, ATG2A, PELP1, P2RX1, SLC16A7, MMP7, HSP90AB1, FRZB, CCAR1, GPS1, APOL1, MAP3K3, ALKBH1, WDR73, TRPM6, FLT3, PAWR, NUAK1, THBS2, LAPTM5, ITPR1, PTH, HLA-DMA, ARHGEF4, PML, IGF1R, CLDN8, TNFRSF10C, COLEC11, SLC6A1, ARK2C, ISOC1, TIMD4, CADM1, NDUFS3, FMO4, ELMO2, MAPKAPK5, UACA, FAM153A, MECOM, RASSF2, RALGPS1, USP36, AKAP12, MED13L, ADIPOQ, PTPRZ1, BCAP29, OXCT1, AIMP1, AKT1, TRIO, NCOR1, PPP1R13L, AP5Z1, MAP4, MRC1, DOCK2, RPS3, SLC12A9, PAX5, IKBKB, FNDC5, STK3, NOX4, TNS4, ATOH1, DNAJB6, ACKR3, TRPC6, STAT3, ALX3, HDAC2, IL31RA, LOXL1, ALK, KCNB1, CKAP2, UBC, TM4SF1, MTCH2, TREM2, PSMD12, GPD2, SULF2, UBE2D3, NFKB1, PLA2G1B, BARD1, PPP2CA, GAS1, NUP62, GYS1, PRAMEF1, PRAMEF19, PRAMEF4, SETD7, ARNT2, RBM6, PRKCG, LRP5, MTHFD1L, PREX1, CASR, SIAH1, GCH1, RHOA, TMF1, DAG1, NUDT2, FBN2, TNFAIP2, GCG, ERN1, SP3, ERICH3, SERPINF1, KRT25, CDH6, SAC3D1, NMT1, HDAC1, ZNF529, XKR4, FXN, MME, ADAM8, LARP4B, TOP2A, TRPC5, NDUFB11, COL4A5, UFL1, BFAR, PDCD6IP, AGER, SLC40A1, RABGGTA, MAP2K4, EPO, SHC4, DNM1L, CIDEB, PIK3C3, FGG, GULP1, FAP, ST14, COASY, ASMT, ACTB, RBL2, PPP1R15A, EXOG, CSF1R, KDR, UBE4B, SLIT2, PLK2, LDLRAD4, LHX4, SFRP2, LIMS2, AKAP1, DSC2, ZC3HC1, EIF4E, PTGR1, RAPSN, ZNF91, WNT1, CUL3, KCNMB1, HNF4A, GGH, DLGAP1, ATG7, ZMAT3, GMFG, EIF2AK1, LRP1, TKT, UGCG, SLC30A5, TPI1, PAPPA2, EML4, GIMAP2, SERPINE1, CLSPN, NTRK1, GRINA, SERPINA1, E2F3, UNC5A, RUFY3, ID3, PDGFRB, TCF7L2, MBD3, ERBB4, G6PD, SNW1, ARFGEF3, BCAP31, LACRT, PPARD, PRKDC, PXDN, HRG, CYTH1, FEM1B, CS, ZNF205, SLC5A11, NOD2, ERBB2, WRN, CIZ1, LIPC, RND3, HDAC6, G2E3, FRMD3, ADARB1, EIF4G1, ARHGEF6, MIOS, PRSS23, IL4, FGA, GPX8, RHOB, SYCP2, NFKB2, AADAC, LGALS14, AK2, AKAP6, GSK3B, KDM2B, CNP, RPTOR, VAMP7, IFNB1, BIN1, PHIP, FOXC2, HNRNPH1, PDGFRL, GSKIP, EYA4, WFS1, GATB, LGALS9, FBL, ASMTL, DPF1, CTSS, APLP1, CTSC, TRAIP, WNT16, PARP12, TJP2, ENOSF1, PHB2, RABEP1, ALX4, DIO3, KIF11, PELI3, SFRP4, TMEM161A, ARHGEF1, PRMT6, KLF4, GRM5, SYNGAP1, IDH1, IL7R, LTF, MECP2, SFTPA2, TCHH, NCKAP1, EML3, LDHA, MAP1S, SELENBP1, CD1D, HIC1, PLEKHF1, OPN3, NPC1, MYL6, TNC, TP53, EN1, DGKQ, CBL, ANTXR1, ECT2, SHB, PDK1, MEF2D, ZCCHC7, WDR35, ZNF277, SVEP1, ERBB3, FRS2, KCNIP3, ABL1, IL32, GADD45B, TCTN3, NFATC4, IL3RA, ADAMTS3, EIF2AK3, CASP3, NKX3-2, NEDD4L, BCKDHB, CD46, COL1A1, JMY, ANTXR2, ITGAM, HOXD9, PRAMEF20, NKX2-5, PPP3R2, UNC5B, LRBA, NRXN2, PACS2, SRSF6, FHIT, IRS2, FSCN1, MALT1, CAPNS1, DST, MAP1LC3B, MYO5B, MMP3, AHCYL1, SLC46A2, PRKRA, IL6, SOX9, GDF15, FXR1, DICER1, CAPN13, PDE3A, DOCK1, HLA-A, PARP1, CHI3L2, DAP, MPEG1, HIPK1, BIRC5, ARHGEF19, TCHP, LUM, PLA2G6, BUB1, DNMT1, ABI3BP, RUNX3, TAGLN2, GORAB, ADGRE2, IL17B, LCK
